Source: Rummagene, which extracts columns of genes from supplementary tables. Genes are given as human symbols even where the study used another organism, and not in the table's order.

Genes (17): GMPS PTPN2 RAB2A AZIN1 PCMTD1 INPP4B GNE HDLBP ACSL6 LZTFL1 PCBD1 SPDL1 SPATA20 MTMR2 KASH5 ZNRF2 LZIC
Column: DataSheet_1.pdf-4-Ab36

Genes (16): PGAM1 DRAP1 PDP2 HDAC6 TNFSF13B AKR1B1 RPL10 CPEB1 CPNE1 ABTB1 EIF2B1 RIOX1 SKIL OGFOD3 SLC27A3 AGBL2
Column: DataSheet_1.pdf-4-Ab73

Genes (19): PTGS2 KLHDC9 GAGE4 CRIP1 C1orf94 TAB2 ZNF207 ITGB1BP2 SDCBP PHOX2A DRAP1 PRRC2B F2 TCF20 NUP42 HSD17B4 WWP2 CSRP2 NME4
Column: DataSheet_1.pdf-4-Ab78

Genes (15): UIMC1 RING1 GRB2 SCYL1 ARHGEF5 SIRT6 TRIM21 WRAP73 GNA11 IGL PRH1 RPL10 TNFSF13B RILPL1 VSX1
Column: DataSheet_1.pdf-4-Ab89

Paper: PMC11288875
